Source: Rummagene, which extracts columns of genes from supplementary tables. Genes are given as human symbols even where the study used another organism, and not in the table's order.

Genes (17): SETD3, TMPO, ATF6, RAB36, RUVBL1, GFM1, BRI3BP, NMRAL1, TEX9, H4C2, FUT9, ZNF229, SAXO6, LXN, ITPKB, PLEC, TAF1B
Column: mmc7.xlsx-Table_S6-Unnamed_1
Caption: in the UTR sequences of 17 genes demonstrating significant prognostic effects (Figures 3B-3D, and **Table S6**)  Table S6. UTR SNPs associated to clinical outcomes across associated LD blocks, related to STAR Methods

Paper: PMC8666669
